Paper: PMC3222151
Source: Rummagene, which extracts columns of genes from supplementary tables. Genes are given as human symbols even where the study used another organism, and not in the table's order.

Column: v1.xml-Table_4-Unnamed_7
Genes (25): CCDC63, DAW1, DNAAF2, DNAH1, DNAH10, DNAH12, DNAH3, DNAH6, DNAH7, DNAH9, DNAI1, DNAI3, DNAI7, DNAL1, DNAL4, DNALI1, DYNC2H1, DYNC2I2, DYNC2LI1, DYNLRB2, LRRC56, ODAD1, PIH1D1, TTC28, ZMYND12
